Paper: PMC7115055
Gene lists read by software from the paper's tables and supplementary files (Rummagene). Names were converted to human gene symbols, whatever the organism studied; row order is not kept.

Column: BMRI2020-1086792.nxml--Gene_name
Caption: to the classification, according to the value of mean decrease in the Gini index (**Table 1**)  The top 20 metabolic genes based on the value of MDGB3GNT7ACSS3DCTDPPCSPLA2G5PIPOXACAA2GALNT13OPLAHHS3ST3B1CHST6PNPLA4FUCA2BCAT1GLUD1CBR1GALMB3GNT5ENTPD2CA3
Genes (20): ACAA2, ACSS3, B3GNT5, B3GNT7, BCAT1, CA3, CBR1, CHST6, DCTD, ENTPD2, FUCA2, GALM, GALNT13, GLUD1, HS3ST3B1, OPLAH, PIPOX, PLA2G5, PNPLA4, PPCS

Column: 1086792.f2.xlsx-Sheet1-symbol
Caption: Table S1: 220 metabolic genes with significant differences in the IDH wild-type and mutant groups  Click here for additional data file
Genes (220): A4GALT, ABAT, ACAA2, ACACB, ACADS, ACADVL, ACOX2, ACSL3, ACSL6, ACSM5, ACSS3, ADCY2, ADCY8, AGA, AGPAT2, AK2, AK4, AKR1C1, AKR1C3, ALDH1A3, ALDH1L1, ALDH2, ALDH3B1, ALDH6A1, ALDH7A1, ALDOC, ALOX15B, ALOX5, ALPL, AMT, ARSA, ASH1L, ATP6V0E2, ATP6V1B1, B3GALT4, B3GNT5, B3GNT7, B4GALT1, BCAT1, BCAT2, BCKDHB, BDH2, BLVRB, CA12, CA2, CA3, CBR1, CBS, CD38, CHST14, CHST15, CHST2, CHST3, CHST6, CHST7, CMPK2, COX6B1, COXFA4L2, CP, CRYL1, CYB5R1, CYP27A1, CYP27B1, CYP2D6, CYP4F3, DCT, DCTD, DGKI, DHRS3, DPYD, DTYMK, ELOVL2, ENO1, ENTPD2, EPHX1, EPHX2, ETNK2, FADS1, FADS2, FAH, FBP1, FDFT1, FUCA1, FUCA2, GAL3ST1, GALC, GALM, GALNT13, GALNT2, GATM, GBGT1, GCK, GCLC, GCLM, GGH, GLUD1, GLYCTK, GMPR, GNMT, GNS, GPT, GPT2, GPX1, GPX3, GPX7, GSTM5, H6PD, HEXB, HK2, HK3, HMGCR, HMGCS1, HMOX1, HPD, HPSE2, HS2ST1, HS3ST3B1, HS6ST1, HSD17B3, HSD17B8, HSD3B7, HYAL2, IDI1, IL4I1, IMPA1, IMPDH2, INMT, ISYNA1, ITPK1, ITPKB, LAP3, LCAT, LDHA, LDHD, LPCAT1, LPCAT2, LPL, LRAT, LSS, LYPLA2, MAN1A1, MAN1C1, MAOB, MGST1, MGST2, MPST, MTHFD2, MVD, NADK, NAGA, NAMPT, NDST4, NDUFA3, NDUFS5, NEU4, NME1-NME2, NME4, NME5, NMNAT3, NNMT, NOS2, NPL, NT5C2, NT5E, OPLAH, P4HA2, PAICS, PC, PCK2, PDE8B, PFKM, PGM2, PIK3CA, PIK3CD, PIPOX, PLA2G2A, PLA2G4A, PLA2G5, PLCB2, PLCE1, PLOD1, PLOD2, PNPLA4, POLD1, POLR2F, POLR2I, POLR2L, POLR3D, PPCS, PRDX6, PSPH, PTGS1, PYCR1, PYGB, PYGL, PYGM, QPRT, RDH10, RENBP, RRM2, SAT1, SCD, SCD5, SCP2, SHMT1, SMPD3, SMS, SRM, ST3GAL5, ST3GAL6, TBXAS1, TCIRG1, TK1, TM7SF2, TYMP, TYMS, UGCG, UPP1, UST, WARS1
